Paper: PMC3499326
Source: Rummagene, which extracts columns of genes from supplementary tables. Genes are given as human symbols even where the study used another organism, and not in the table's order.

Column: epi-7-1249-s01.pdf-1-Unnamed_0
Caption: RASSF1A and CDKN2A (p16), have also been analyzed for promoter methylation in CCA (see **Table S1**)
Genes (11): CACNA1G CDH1 APC GSTP1 IGF2 BCL2 HOXA1 FHIT MGMT DAPK1 CHFR

Column: epi-7-1249-s01.pdf-2-MINT1
Caption: RASSF1A and CDKN2A (p16), have also been analyzed for promoter methylation in CCA (see **Table S1**)
Genes (10): MLH1 RARRES1 APBA2 NEUROG1 RASSF1 RBP1 RARB PTGS2 RUNX3 PYCARD

Column: epi-7-1249-s01.pdf-3-SEMA3B
Caption: RASSF1A and CDKN2A (p16), have also been analyzed for promoter methylation in CCA (see **Table S1**)
Genes (8): SOCS3 TP73 SFRP1 ZMYND10 TMEFF2 TIMP3 SFN THBS1
